Gene lists read by software from the paper's tables and supplementary files (Rummagene). Names were converted to human gene symbols, whatever the organism studied; row order is not kept.

Genes (5): C3 C4A C5 C6 C7
Column: peerj-10-13835-s009.xlsx-CM1-Unnamed_1; peerj-10-13835-s009.xlsx-CM1-Unnamed_12
Caption: Supplementary data of PCV and PCR of the samples used in this study  Click here for additional data file

Paper: PMC9375545
